Paper: PMC11499987
Source: Rummagene, which extracts columns of genes from supplementary tables. Genes are given as human symbols even where the study used another organism, and not in the table's order.

Column: 41431_2024_1582_MOESM2_ESM.docx-0-Gene
Genes (41): ABCD1, ACADS, ADAR, ARSA, ATM, BTD, CAPN3, CDKL5, COG5, COL6A1, DMD, DYRK1A, GABBR2, GABRB3, GBE1, GNAO1, HSD17B4, IQSEC2, KANSL1, KCNA2, KCNMA1, KCNQ2, KMT2B, NF1, NPHP1, PCCA, PLP1, QDPR, RYR1, SCN1A, SCN2A, SCN9A, SLC16A2, SLC6A5, SMN1, STAC3, STXBP1, TPP1, TTN, UBE3A, UGT1A1

Column: 41431_2024_1582_MOESM3_ESM.docx-0-Gene
Genes (42): ABCD1, ADAR, ARSA, ATM, BTD, CAPN3, CDKL5, COG5, COL6A1, DMD, DYRK1A, GABBR2, GABRB3, GBE1, GCDH, GNAO1, HSD17B4, IQSEC2, KANSL1, KCNA2, KCNMA1, KMT2B, NF1, NPHP1, NPRL3, PCCA, PCDH19, PLP1, QDPR, RYR1, SCN1A, SCN2A, SLC16A2, SLC6A5, SMC1A, SMN1, STAC3, STXBP1, TPP1, TTN, UBE3A, UGT1A1
